Paper: PMC10280137
Gene lists read by software from the paper's tables and supplementary files (Rummagene). Names were converted to human gene symbols, whatever the organism studied; row order is not kept.

Column: CPR-56-e13401-s005.docx-0-IR10
Caption: we found 309, 306 and 249 at 10D, 30D and 60D, respectively (Supplementary file **S1**)  Supplementary file S1. LC–MS/MS analysis. This file details the LC–MS/MS analyses of peptides from the tryptic digestion of cells' secretomes. In the file are reported the names of genes, which correspond to the proteins identified in the several experimental conditions. The file also reports the Venn analysis performed on the identified factors. C10 stands for quiescent cells at 10D, while IR10, IR30 and IR60 stand for irradiated cells at 10D, 30D and 60D, respectively  Click here for additional data file
Genes (77): ABI3BP, ACTB, ACTG1, ACTN4, ACTR2, AGRN, AHNAK, AHSG, AIMP1, AK2, AKR1B1, ALB, ALDOA, ALDOC, ANXA1, ANXA2, APEX1, APP, ARHGDIA, ARPC1B, ARPC4-TTLL3, ARPC5, ATP5F1B, AXL, B2M, BAG3, BASP1, BGN, BLVRB, C1S, C3, CALD1, CAP1, CAPZA1, CAT, CAVIN1, CAVIN3, CCL2, CCN1, CD248, CDC37, CDH11, CDV3, CFL1, CFL2, CLEC11A, CLIC1, CLIC4, CLSTN1, CLTA, CLTB, CLU, CNDP2, CNN3, COL12A1, COL1A1, COL1A2, COL3A1, COL4A2, COL5A2, COL6A1, COL6A2, COL6A3, CORO1B, CORO1C, CSPG4, CSRP1, CSRP2, CST3, CSTB, CTSB, CTSD, CTSK, CTTN, CYCS, DAG1, DAP

Column: CPR-56-e13401-s005.docx-0-IR30
Genes (78): ABHD14B, ABI3BP, ACLY, ACTB, ACTG1, ACTN1, ACTN4, AGRN, AHNAK, AHSG, AK1, AK2, AK3, AKR1B1, ALDOA, ALDOC, ALYREF, ANXA1, ANXA2, APEX1, APP, ARHGDIA, ARPC5, ATP5F1B, ATP6V1G1, AXL, B2M, BAG3, BASP1, BLVRB, C1S, C3, CALD1, CAP1, CAPZA1, CAST, CAT, CAVIN1, CAVIN3, CBR1, CCL2, CDV3, CFL1, CFL2, CIRBP, CLEC11A, CLSTN1, CLTA, CLTB, CNDP2, CNN2, CNN3, COL1A1, COL4A2, COL6A1, COL6A2, COL6A3, COTL1, COX5B, CRK, CRKL, CRYZ, CSF1, CSRP1, CSRP2, CST3, CSTB, CTSB, CTSD, CTSK, CTSS, CYCS, DAG1, DAP, DCN, DDAH2, DDTL, DLD

Column: CPR-56-e13401-s005.docx-0-IR60
Genes (78): ABHD14B, ABI3BP, ACAT1, ACTB, ACTG1, ACTN4, ACY1, ADPRS, AHNAK, AHNAK2, AHSG, AIMP1, AK1, AK2, AK3, AKR1A1, AKR1B1, ALB, ALDOA, ALDOC, ALYREF, ANPEP, ANXA1, ANXA2, ANXA5, APEX1, ARHGDIA, ATP5PF, AXL, BAG3, BASP1, BLVRB, C11orf68, CALD1, CAT, CAVIN1, CAVIN3, CBR1, CDV3, CFL2, CIRBP, CLTA, CLTB, COL1A1, COL1A2, COX5B, COX6B1, CRK, CRKL, CRYZ, CSRP1, CSRP2, CST3, CSTB, CTSD, CTSS, CTTN, CYB5R2, CYCS, DAP, DDTL, DLD, DNPEP, DPYSL2, DPYSL3, DUSP3, DYNLRB2, ECI1, ECM1, EDF1, EEF1A1, EFHD2, EHD2, EIF1, EIF4EBP1, EIF4H, ENO1, ENSA

Column: CPR-56-e13401-s005.docx-1-DCN
Genes (79): DCTN2, DKK1, DLD, DPYSL2, DPYSL3, DYNC1LI2, DYNLRB2, ECM1, EEF2, EHD2, EIF4H, ELAVL1, ENO1, ERP29, EZR, FBLN1, FH, FHL1, FKBP1A, FKBP3, FLNA, FLNB, FLNC, FSCN1, FUBP1, G3BP1, GANAB, GAPDH, GLO1, GNPTG, GPC1, GPI, GPNMB, GRN, GSN, GSR, GSTP1, H1-4, H1-5, H2BC18, HADH, HBA1, HDGF, HEXB, HINT1, HMGA1, HNRNPA1, HNRNPA2B1, HNRNPAB, HNRNPD, HNRNPK, HNRNPM, HSP90AA1, HSP90AB1, HSP90B1, HSPA1A, HSPA4, HSPA5, HSPA8, HSPB1, HSPD1, HSPE1, HSPG2, IGFBP3, IGFBP4, IGFBP5, IGFBP6, IGFBP7, IL6, IQGAP1, ITIH2, JPT1, KHSRP, KRT1, KRT10, KRT2, KRT9, LAMA4, LAMB2

Column: CPR-56-e13401-s005.docx-1-DNPEP
Genes (79): DPYSL2, DPYSL3, DSTN, DUSP3, DUT, DYNC1LI2, ECM1, EDF1, EEF1A1, EFEMP2, EHD2, EIF4EBP1, EIF5A, EMILIN1, ENO1, ENO2, ENSA, ERP29, EWSR1, EZR, FAHD1, FBLN1, FKBP1A, FKBP3, FLNA, FLNB, FLNC, FN1, FSCN1, FUBP1, G3BP1, GAPDH, GDF15, GLO1, GLRX, GNPTG, GOT2, GPI, GPNMB, GRN, GSN, GSR, GSTO1, GSTP1, H1-2, H1-4, H1-5, H2BC18, HDDC2, HEXB, HINT1, HINT2, HLA-A, HLA-C, HMGA1, HMGN2, HNRNPA0, HNRNPA2B1, HNRNPA3, HNRNPAB, HNRNPD, HNRNPK, HSPA1A, HSPA5, HSPA8, HSPA9, HSPB1, HSPE1, IDH1, IGFBP3, IGFBP4, IGFBP5, IGFBP7, IL6, ITIH2, JPT1, KHSRP, KRT1, KRT10

Column: CPR-56-e13401-s005.docx-1-ERP29
Genes (80): ETHE1, EWSR1, FH, FKBP1A, FKBP2, FKBP3, FLNA, FLNC, FSCN1, FUBP1, FUS, G6PD, GAPDH, GLO1, GOT2, GPI, GPNMB, GRN, GSN, GSR, GSTO1, GSTP1, H1-2, H1-4, H2BC15, HDDC2, HEBP1, HEBP2, HEXB, HINT2, HLA-A, HLA-C, HMGA1, HMGA2, HMGN2, HMGN4, HNRNPA0, HNRNPA1, HNRNPA2B1, HSPA1A, HSPA5, HSPA8, HSPB1, HSPD1, HSPE1, IDH1, IGFBP4, IGFBP5, IGFBP7, ITIH2, JPT1, JPT2, KHSRP, KRT1, KRT2, KRT9, L1CAM, LASP1, LDHA, LDHB, LEMD2, LGALS1, LGALS3, LMNA, LUM, MAN2B1, MAP4, MARCKS, MDH1, MDH2, MIF, MMP1, MMP2, MMP3, MSN, MTPN, MYH9, NES, NME1, NPM1

Column: CPR-56-e13401-s005.docx-2-RPS12
Genes (68): NHERF1, RPS21, RPS28, RPSA, RRBP1, S100A11, S100A13, S100A4, S100A6, SEMA7A, SEPTIN11, SEPTIN2, SEPTIN9, SERPINE1, SERPINE2, SERPINH1, SFRP1, SNX3, SOD3, SPARC, SPOCK1, SPTAN1, SPTBN1, STC1, STC2, STIP1, STMN1, STX7, SUMF2, SYNPO2, TAGLN, TAGLN2, TAX1BP3, TBCA, THBS1, THBS2, THY1, TIMP1, TIMP2, TKT, TLN1, TMOD3, TNFRSF11B, TPM1, TPM2, TPM3, TPM4, TUBA1C, TUBB4B, TXNDC12, TXNDC5, UCHL1, ULBP2, VASN, VASP, VAT1, VCL, VCP, VIM, WARS1, WDR1, YBX1, YBX3, YWHAG, YWHAH, YWHAQ, YWHAZ, ZYX

Column: CPR-56-e13401-s005.docx-2-RDX
Genes (65): RPS10, RPS12, RPS21, RPS28, RRBP1, S100A11, S100A13, S100A6, SDCBP, SERBP1, SERPINE1, SERPINE2, SFRP1, SNX12, SNX3, SOD2, SORD, SPARC, SPOCK1, SPTAN1, STC1, STC2, STIP1, STMN1, STX7, SUMF2, SYNPO2, TAF15, TAGLN, TAGLN2, TALDO1, TAX1BP3, TBCA, THBS1, THBS2, TIMP2, TKT, TLN1, TMSB4X, TNC, TPI1, TPM4, TUBA1C, TUBB, TUBB4B, TXNDC5, TXNRD1, UBA52, UBE2NL, UBQLN1, UCHL1, VASN, VAT1, VCL, VCP, VIM, WARS1, WBP2, WDR1, YBX1, YWHAB, YWHAG, YWHAQ, YWHAZ, ZYX

Column: CPR-56-e13401-s005.docx-2-VASN
Genes (8): VAT1, VCL, VIM, WBP2, YAP1, YWHAB, YWHAZ, ZYX

Column: CPR-56-e13401-s005.docx-3-CLSTN1
Genes (134): ABHD14B, AGRN, AIMP1, AK1, AK3, ALB, ALYREF, APP, ARPC5, ATP5F1B, B2M, C3, CAP1, CAPZA1, CBR1, CCL2, CFL1, CIRBP, CLEC11A, CNDP2, CNN3, COL1A2, COL6A1, COL6A2, COL6A3, COX5B, CRK, CRKL, CRYZ, CTSB, CTSK, CTSS, CTTN, DAG1, DCN, DDTL, DNPEP, DUSP3, DYNC1LI2, DYNLRB2, EDF1, EEF1A1, EIF4EBP1, EIF4H, ENSA, EWSR1, EZR, FBLN1, FH, FLNB, GNPTG, GOT2, GSTO1, H1-2, H1-5, H2BC18, HDDC2, HINT1, HINT2, HLA-A, HLA-C, HMGN2, HNRNPA0, HNRNPA1, HNRNPAB, HNRNPD, HNRNPK, HSPD1, IDH1, IGFBP3, IL6, KRT10, KRT9, L1CAM, LAMC1, LGALS3BP, LOX, MANF, MXRA8, NID2, NONO, NSFL1C, NUCB1, NUCB2, P4HB, PAMR1, PCBP1, PCBP2, PCMT1, PCOLCE, PDIA4, PDIA6, PDLIM5, PLOD3, PPP1R14B, PSMA1, PSMA6, PSMA7, PTBP1, PTX3, PYM1, RBM3, RDX, S100A4, S100A6, SDCBP, SFRP1, SNX12, SNX3, SOD2, SORD, SPARC, SPOCK1, SPTAN1, STC1, STC2, STIP1, SYNPO2, TAF15, TAGLN2, THBS1, THBS2, TPI1, TPM3, TUBA1C, TUBB4B, UBQLN1, VCP, WARS1, WBP2, WDR1, YWHAB, YWHAG, YWHAQ

Column: CPR-56-e13401-s005.docx-4-ARPC1B
Genes (127): ACAT1, ACLY, ACTN1, ACTR2, ACY1, ADPRS, AHNAK2, AKR1A1, ANPEP, ANXA5, ARPC4-TTLL3, ATP5PF, ATP6V1G1, BGN, C11orf68, CAST, CCN1, CD248, CDC37, CDH11, CLIC1, CNN2, COL12A1, COL5A2, CORO1B, CORO1C, COTL1, COX6B1, CSF1, CYB5R2, DCTN2, DDAH2, DKK1, DSTN, DUT, ECI1, EFEMP2, EFHD2, EIF1, EIF5A, ELAVL1, EMILIN1, ENO2, ETHE1, FAHD1, FHL1, FKBP2, FN1, FUS, G6PD, GANAB, GDF15, GLRX, GPC1, H2BC15, HBA1, HDGF, HEBP1, HEBP2, HMGA2, HMGN4, HNRNPA3, HSP90AA1, HSPA4, HSPA9, HSPG2, JPT2, KTN1, LAMA4, LAMB2, LEMD2, LIMA1, MAP1A, MTPN, MVP, MXRA5, NHERF1, PABPC1, PDLIM2, PLPBP, PLS3, PNPO, POLR2M, PRDX3, PSMA5, PSME1, PXN, RAB7A, RANBP1, RPL7A, RPSA, S100A10, SEC22B, SEMA7A, SEPTIN2, SEPTIN9, SERBP1, SERPINB1, SERPINF1, SH3BGRL3, SH3KBP1, SORBS3, SRI, STOM, SYTL4, TALDO1, THY1, TIMP1, TMOD3, TMSB4X, TNC, TOM1, TPM1, TPM2, TUBB, TXNDC12, TXNDC17, TXNRD1, UBA52, UBE2L3, UBE2NL, UBE2V1, UGP2, VASP, YAP1, YBX3, YWHAH

Column: CPR-56-e13401-s001.docx-0-SNCG
Caption: (ANXA2, PRDX1, HSPA8) and others in inflammation phenomena (LGALS1, LGALS3) (Figure 3C, Supplementary file **S4**)  Supplementary file S4. Network analysis. The results of Minimum IMEx Interactome Networks are reported. The analysis was performed on secretomes obtained 10, 30 and 60 days (10D, 30D, 60D) post‐x‐ray treatment of MSCs and from unirradiated MSCs (CT). Venn diagram evaluation was performed on nodes having a degree higher than 20 and a betweenness higher than 200. The Venn analysis allowed identification of common and specific nodes among the several experimental conditions  Click here for additional data file
Genes (16): CD248, CLEC11A, COL15A1, DAZAP2, GANAB, GNAS, IGFALS, LAMA2, LUM, MMP3, MXRA5, MXRA8, OLFML3, PCOLCE, SFRP1, THBS2

Column: CPR-56-e13401-s001.docx-0-TBCA
Genes (132): A2M, ABI3BP, ACAA2, AGRN, AK2, AKR1B1, APOB, ARPC1B, ARPC5, ATN1, ATXN7, AXL, BAG6, BASP1, BCL2, BGN, C1S, C3, CACNA1A, CALD1, CAPN1, CAT, CAVIN1, CAVIN3, CD44, CDC42, CDH2, CDV3, CEBPB, CLIC4, COL3A1, CORO1B, CSNK2B, CSPG4, CSRP1, CST3, CTSB, CTSD, CTSK, DAZAP2, DLD, DNAJB11, DNMT1, DYNC1LI2, ECHS1, EIF4H, ELN, ERP29, ETS1, FAS, FGFR3, FKBP1A, FOS, GATA1, GFAP, GFI1B, GNAI2, GSR, GTF2I, H1-4, H1-5, HDAC3, HINT1, IGF2, IGFBP7, KLC4, LAMB2, LAMC1, LASP1, LIMA1, LUC7L2, MAN2B1, MAP1A, MARCKS, MCM3, MCM7, METTL1, MITF, MMP3, NCBP1, NCK1, NFYB, NID2, NSFL1C, NUCB2, NUDC, ONECUT1, PDLIM5, PDLIM7, PGAM1, PLG, PLIN3, PLOD3, PLSCR1, POLR2A, PPP1CA, PRKCSH, PSAT1, PTEN, PTX3, RCN1, REL, RPL29, RRBP1, S100A11, S100A6, SEPTIN11, SERPINE2, SMAD4, SMAD9, SMN1, SNRNP70, SPP1, STX7, SYNPO2, TAX1BP3, TGFBR2, TIMP1, TMOD3, TNF, TOMM40, TRA2B, TSC1, TXNDC12, UBQLN1, VAMP2, VAT1, VEGFA, VKORC1, VTN, WDR1, ZHX1

Column: CPR-56-e13401-s001.docx-0-SERPINE2
Genes (133): ABI3BP, ACAA2, AGRN, AK1, AK2, AKR1B1, ALDOC, APOB, ARPC5, ATF7IP, ATP5F1C, ATXN7, AXL, BAG6, BASP1, BCL2, C1QA, CALD1, CASP9, CAST, CAT, CAVIN1, CAVIN3, CBR1, CDV3, CEBPB, CFL2, CNN2, COTL1, CRYZ, CSF1, CSNK2B, CSRP1, CSRP2, CST3, CTSD, CTSK, DAZAP2, DDAH2, DNMT1, DPYSL2, DPYSL3, DUSP3, DYNC1LI2, EDC4, EDF1, ELANE, EMILIN1, ENSA, ERP29, ETS1, FOSL1, GATA1, GFI1B, GLRX3, GOT2, GPI, GSR, GSTO1, GTF2I, H1-5, HEXB, HINT1, HIVEP1, HLA-C, HMGN2, IGF2, IRF2, ITGAV, KLC4, KTN1, LASP1, LOX, LUC7L2, MAN2B1, MARCKS, MBNL1, MCM2, MCM3, MCM7, METTL1, MITF, MMP3, NID2, NMI, NOS3, NPEPPS, NR3C1, NSFL1C, NUCB2, NUDC, NUMA1, ONECUT1, PDCD6IP, PDLIM1, PGLS, PLG, PLPBP, PNO1, PNPO, POLR2A, PPP1R14B, PRKCSH, PTX3, RBL1, S100A11, S100A6, SEC24A, SGTA, SIRT3, SKIL, SNRNP70, SOD2, SP3, SPP1, STAT1, STAT6, STX7, SYNPO2, TAF9, TAGLN, TBCA, TBP, TGFB1, TLR4, TMSB4X, TNC, TNF, TRA2B, VAMP2, VAT1, VEGFA, VKORC1

Column: CPR-56-e13401-s001.docx-0-MAN2B1
Genes (120): ABHD14B, ACO2, ADPRS, AGL, AGPS, AHNAK2, AK3, AKR1A1, ALDOC, ATG7, ATP5F1C, ATP5F1D, ATP6V1H, BCAN, BCL2, BLVRB, C11orf68, CACNA1A, CASP9, CAVIN3, CBR1, CBX1, CDC42, CDV3, CFL2, CLTB, CNTN2, COIL, COX5B, COX6B1, CPSF7, CRYZ, CSRP1, CSRP2, CTSS, CYB5R2, DAP, DDTL, DLG5, DNPEP, DPYSL2, DPYSL3, DVL2, DYNLRB2, ECI1, ECM1, EFS, EHD2, EIF1, EIF4EBP1, ENSA, ERP29, ETV4, FBXO2, FHL1, FHL2, FKBP2, FLOT1, GLO1, GOT1, GPNMB, H1-4, HDDC2, HEBP1, HEBP2, HEXB, HINT2, HK3, HLA-A, HLA-C, HOXA1, IGF2, IGFBP4, ITGAV, ITIH2, JPT1, L1CAM, LEMD2, LUM, LY96, MBNL1, MED26, MMP14, NES, NKX3-1, NPEPPS, ORM1, PDCD6IP, PLAU, PPP1R14B, PRKCSH, PSAT1, PSMA7, PTK7, PTPRC, QSOX1, RAB3A, RANBP1, RNF115, S100A13, SCMH1, SDCBP, SERPINB1, SERPINF1, SH3BGRL, SNCG, SPARC, SRI, STOM, SUMF2, SYTL4, TGFB1, THBS1, TMEM65, TOMM40, VASN, VKORC1, WBP2, XPO5, ZNF148

Column: CPR-56-e13401-s001.docx-1-CFL2
Genes (128): AGPS, ALDOC, APEH, ATG7, ATP5F1C, BCAN, BLVRB, C1QA, C4A, CASP9, CBX1, CCL5, CCN1, CCR5, CD248, CDH11, CEBPD, CFH, CLEC11A, CLSTN1, CLTB, CNN3, COL12A1, COL14A1, COL5A1, COL5A2, COL6A2, COL6A3, CRIPTO, CSRP2, DAP, DPYSL2, DPYSL3, DUS3L, DYNLRB2, DYSF, ECM1, EDC4, EHD2, ELANE, ETV4, FGA, FGF2, FHL2, FOSL1, GLO1, GNAQ, GNAS, GNPTG, GPC1, GPI, GPNMB, H1-1, HADH, HEXB, HK3, HOXA1, IGFALS, IGFBP4, IGFBP6, ITGAV, ITIH2, JPT1, JUND, LAMC2, LOX, LUM, LY96, MAG, MANF, MBL2, MBNL1, MCM2, MDK, MMP14, MXRA5, MXRA8, NES, NFATC1, NKX3-1, NPEPPS, ORM1, PBX2, PCOLCE, PDCD6IP, PDGFB, PDGFRA, PGLS, PLAU, PNO1, PTK7, PTN, PTPRC, QSOX1, RBL1, RBPJ, RNF115, RUNX2, S100A13, SEC24A, SELP, SEMA7A, SERPING1, SFRP1, SGCA, SKIL, SNCG, SPI1, SPINT2, SPOCK1, STAT6, STC1, STC2, STK35, SUMF2, TAF9, TAGLN, TBP, THBS2, THY1, TNFSF11, UBR1, ULBP2, UNC119, VASN, XPO5, ZBTB16, ZNF148

Column: CPR-56-e13401-s001.docx-1-DNPEP
Genes (108): ABHD14B, ACO2, AGPS, AK3, APEH, ATG7, ATP6V1G1, BCAN, BLVRB, C4A, CBX1, CCL5, CCND3, CDC42, CFH, CLEC11A, CLSTN1, CLTB, CNN3, COL14A1, COL6A2, COL6A3, COL8A1, COX5B, CTSS, DAP, DCTN2, DDTL, DNAJB11, DUS3L, DUT, DYSF, ECM1, EHD2, EIF4EBP1, ETV4, FAHD1, FGF2, FGFR3, FHL1, FHL2, GDF15, GLO1, GLRX, GNAI2, GNAS, GNPTG, GOT1, GPNMB, H1-1, H1-4, HDDC2, HINT2, HK3, HLA-A, HOXA1, HSPG2, IGFALS, IGFBP4, IL16, ITIH2, JPT1, L1CAM, LUM, MANF, MBL2, MDK, MMP14, MTMR9, MXRA8, NES, NFATC1, NKX3-1, ORM1, PCOLCE, PDLIM2, PIDD1, PLAU, PSAT1, PTK7, PTPRC, QSOX1, RANBP1, RHOXF2, S100A13, SDCBP, SELP, SERPING1, SFRP1, SH3GL2, SNCG, SP100, SPI1, SPINT2, SPOCK1, STC1, STC2, SUMF2, TCEA2, THBS2, TOMM40, UBE2D2, UBE2NL, VASN, WBP2, ZBTB16, ZNF148, ZNF638
